Gene lists read by software from the paper's tables and supplementary files (Rummagene). Names were converted to human gene symbols, whatever the organism studied; row order is not kept.

Genes (20): AFF4, CASP7, CD96, CEP55, DDX55, EFHD2, FKBP1B, GADD45G, HNRNPA2B1, IL18, LRRFIP2, PACSIN3, PDCL3, PHLDA1, RO60, SH3GL1, SSB, TGFBR2, TPM1, TSGA10
Column: 6656121.f1.docx-1-Protein_at_baseline
Caption: Assessments of plasma levels of antibodies against adalimumab. Antibodies against adalimumab were detected by bridging ELISA (Progenika Biopharma, SA, Derio, Spain). Briefly, 100 μl of samples was added to ELISA-corresponding wells precoated with adalimumab and then incubated for 1 hour at room temperature (RT) (20–25°C). After removal of the content of each well by decanting, 200 μl of diluted wash buffer was added and later removed by decanting for a total of 3 washes. Subsequently, 100 μl of horseradish peroxidase- (HRP-) conjugated adalimumab was added to each well and then incubated for 1 hour at RT. After 3 washes with diluted wash buffer solution, 50 μl of substrate solution was added to each well and incubated for 30 minutes at RT. Finally, 50 μl of stop solution was added to each well and then thoroughly mixed. The absorbance (OD) to a 450 nm wavelength in each well was read within 15 minutes. Patients were defined as positive for anti-adalimumab antibodies if the levels were greater than the threefold value (10.5 AU/ml) of the detection limit (3.5 AU/ml) on at least 1 occasion. The overall intra-assay and interassay coefficients of variation (CV) were calculated at 6.6% and 11.8%, respectively. All baseline samples taken before starting adalimumab therapy were negative for anti-adalimumab antibody. Determination of plasma trough levels of adalimumab. Plasma trough levels of adalimumab were determined using sandwich ELISA according to the manufacturer's instructions (Progenika Biopharma, SA, Derio, Spain). A human monoclonal F(ab′)2 fragment to adalimumab was engineered in this assay, in contrast to polyclonal antibodies used in other assays. In brief, 100 μl of plasma samples was added to the wells precoated with an anti-adalimumab human F(ab′)2 fragment and then incubated for 1 hour at RT. After removal of the content of each well by decanting, 200 μl of diluted wash buffer was added and later removed by decanting for a total of 3 washes. After elimination of the diluted wash buffer solution, 100 μl of HRP-labeled anti-adalimumab F(ab′)2 fragment was added to each well and incubated for 1 hour at RT. After 3 washes with diluted wash buffer solution, 50 μl of substrate solution was added to each well and then incubated in the dark for 30 minutes at RT. Finally, 50 μl of stop solution was added to each well and thoroughly mixed. The absorbance (OD) to a 450 nm wavelength in each well was read within 15 minutes. The minimal detectable levels were 0.024 μg/ml for adalimumab. The overall intra-assay and interassay CV were calculated at 6.1% and 5.1%, respectively. Supplementary Table S1: clinical characteristics of RA patients with and without ADAb in Cohort-2 (Hospital B)a. Supplementary Table S2: the top 20 putative biomarkers which can stratify RA patients based on the ADAb status. Supplementary Table S3: a multiple logistic regression was calculated to predict the presence of ADAb based on the 20 biomarkers. Supplementary Table S4: the  [...]

Genes (20): BUD31, DDX55, GADD45G, HNRNPA2B1, MAGEC2, NFE2, NOL4, PACSIN3, PDCL3, PSIP1, RO60, RTF2, SSB, TPM1, TPM3, TSGA10, ZHX2, ZMYND8, ZNF207, ZNF593
Column: 6656121.f1.docx-1-Protein_at_weeks_24

Paper: PMC7963899
